Paper: PMC7171861 (part 2 of 2)
Source: Rummagene, which extracts columns of genes from supplementary tables. Genes are given as human symbols even where the study used another organism, and not in the table's order.

Column: 40104_2020_442_MOESM1_ESM.xlsx-Table_S10-Unnamed_8
Genes (1313): KLK12, PALD1, ANKRD11, SEMA6D, FAM53A, PARP4, TESMIN, RPGRIP1, DPP6, LMNB1, LRRC46, MIIP, ATXN2L, AGO2, INPP5D, KLK5, RFX7, ANKLE1, INTS15, GRID2IP, GKAP1, GCSAML, JUP, MMP25, NUCB1, PPARGC1B, NTNG2, TAFA4, CTSA, OLA1, DRC1, ATRNL1, CD79A, LITAF, PSMC3, DBNDD2, LRRTM3, USP53, TRMT112, CPAP, DSP, TMPRSS9, PARPBP, RALYL, GCAT, ALOX12B, GMDS, ZNF618, TMEM53, USP48, IFT38, DAB2IP, PIAS4, SPECC1, MAD1L1, C11orf97, HTT, ANKRD55, CCDC196, MVP, SUCLG2, RBBP8NL, POMGNT1, HOXC13, ALDH3A1, PTK7, SREBF2, SVOPL, CRADD, ACSF2, RIOK1, TNFSF4, CLDN4, SACS, JAKMIP2, ZNF592, PRKRIP1, RPS5, TBXT, GRIP1, SMTNL2, ATP8B4, NELL1, MAST3, TRPM3, XIRP2, PCDH7, HS3ST2, RND1, ATP4A, DOC2B, PEX14, NFIC, RIC8B, STK10, MGAT5B, MDFIC, HERPUD1, PDPK1, IFI30, RHPN2, TGM2, PGLYRP3, RNF223, GPR158, SMIM17, POMT1, SLC38A8, CENPW, NUDT3, FGF10, VAV3, LMTK2, PRCC, CDH22, FOCAD, INSRR, ZNF704, MRPL12, PHACTR1, OR2S2, CTNNBIP1, DMRTC2, PLXNC1, AADAT, STK24, CRYBA1, BPIFB3, DHDH, RNPC3, ANGPTL4, SLC5A6, NCF1, CLSTN1, BRD1, NFATC3, ADGRG5, ARHGEF1, VPS16, CAGE1, SLC7A11, SLC6A19, ALCAM, CNNM4, GSDMC, RGS11, FKRP, DYNC2I2, NXPH1, VASP, ARHGAP26, BEST1, NEGR1, TEAD3, PTMA, PLSCR1, TSKS, CFAP52, NOL4L, GFRA2, CDH8, SPATA16, TEAD4, TMPRSS6, KRT14, TTC7A, TNS3, LATS2, TRPM4, NCBP3, DNMT3A, ADAMTS16, TMEM88, RALB, HROB, CISD3, COG3, PTPRS, ADIG, KLK13, RAB40B, PGR, NDFIP1, ADGRA1, GPSM3, PRRX1, CA10, NRXN3, ZNF804A, DDX23, RECQL5, PNKD, KIF3C, NPAS1, SMYD3, PEX5L, NUP58, MPP3, GAN, CMSS1, PRKCA, CARD11, PDE6A, MDFIC2, DDRGK1, LRRIQ3, LRRC4B, CTNNA3, SPAG16, MYL11, RETSAT, FBH1, ARPC1B, SUSD4, LPP, HMCN2, ITGAL, VWA3A, SHISAL1, WDR4, ACER3, SLC12A3, TRHDE, SKI, CLCN7, TACC2, CRACR2B, CACNG3, EP400, RAB11FIP4, PANX2, MTUS2, GTF2I, TMEM125, IL21, CFAP20DC, KIFC1, CCDC126, DAPK3, CACNA2D3, WDR1, ACOX3, SLC26A7, ZFAND2A, EPHB2, SLC35E2B, FBLIM1, ADARB2, MEX3A, NTSR1, SYT7, CAPNS1, KAT5, STAT3, IZUMO2, TMEM222, ITGAE, AANAT, CLTB, RBM38, TREH, BBOX1, ACVR1B, DLG4, RAB11FIP3, DNAJB13, ANKRD54, ZNF329, GPC6, LIF, FBXO47, SP3, CEP89, VPS35L, SPNS3, NDUFA10, KIF5A, AP2A2, XPO6, PSMB3, WNK2, SDE2, CSNK1G2, PDE4B, AUTS2, PTPRE, NPHP4, ZSWIM9, MGMT, CTPS1, PTPRN2, CACNG7, NUP188, GNGT1, PDIA6, RPL26L1, ABAT, NSUN4, DNM2, AGMO, KATNIP, SEC14L1, GXYLT2, SGCA, SCAF4, RPL7A, CADM3, NELFA, PSPC1, PPL, OSBPL2, MORC1, KLKB1, EVL, ALPL, PPFIA1, EDIL3, GALK2, FAM163B, INTS1, LAMC3, G6PC1, SOX6, NLRP3, EDDM13, SCPEP1, VDAC1, ZC3H4, COL11A2, GPR160, MIDN, MYBPC2, RD3, TRAPPC9, FSHR, PLXNA2, NRN1, EPHA6, JAK3, IFT54, IL4R, FMO3, EMILIN2, LETM1, ATP8A2, WDR37, LPO, KCTD17, PRRC2B, ADCY9, GOLGA7B, ASGR2, PRKCSH, EIF4E2, ITGA5, AOC1, THSD7B, FEZF2, ARHGEF10L, ACOX1, USP22, ARAP1, KIAA1549, ONECUT3, L3MBTL2, NME1, PARD3B, UBE3C, HEATR3, KISS1, RHOF, TYK2, CATSPERT, SUMO3, EVA1C, RSRC1, ELL, GLIS3, SLC17A8, SNU13, FCHSD2, GJC1, SLC37A3, WDR83OS, PPP1R1B, RBMS3, CUEDC1, HS3ST4, DAGLB, GPR156, DKK2, MMEL1, LMNA, PPP1R14A, GTF3C2, ZNF423, PRXL2B, CLIP3, HGS, KLHL1, KCNH5, GLI2, RAC1, HSPA12B, ARHGAP23, ASPDH, MIGA1, NDST4, MRPL45, PIK3C3, TRPV5, SSBP2, NGEF, SPATA20, ZNF473, OGDH, QTMAN, VRK3, THEMIS, GNAT3, COL22A1, NFIX, UBE2O, SAG, DNAJB6, PITX2, PRKACA, ITPR3, ACTN1, DAZAP1, C4orf33, COL9A3, POLE, CHRAC1, CCM2, PRKCB, CDH15, CCND3, PTAFR, ITGAM, TOP3A, GAP43, TCERG1L, RAB3C, PJA2, ABCD4, BECN2, SLC43A1, HPSE2, PCDH9, MBNL1, PAAF1, GPRC5C, MYO9B, B3GALT1, SDHB, NSMCE1, CACNA1I, S100PBP, TRMT44, CNMD, DMAC2, RGS9, NUDCD3, ARHGAP27, EML1, GRM1, ADGRL1, KLHL30, SLCO4A1, GALNTL5, SYT3, WDR25, USP20, GINS2, ASF1B, UIMC1, RTF2, POLR2E, GTF2IRD1, MIPEP, VWF, VPS53, SLC38A12, FADS3, ARSG, CAMSAP2, U2AF2, ITLN2, ROBO1, SHANK2, BCAR3, SHISA9, ZNF37A, ZFHX3, CNPY3, SMARCB1, PRP4K, CCDC125, MINK1, RRP12, PAX7, MET, TMEM63A, KANK2, DAPK1, QSOX1, AHCTF1, TK1, CCDC138, FGFR3, DIS3L2, MEF2D, CFAP65, NME7, PICK1, YY1, TBCD, CFAP77, DPH6, TSPAN18, TBC1D22A, INCENP, MAP3K4, RTN2, UBE2D4, EVC2, CPT1A, ADGRB2, RTN4RL2, SBF1, ERC2, GSTA1, ZNF606, SBK2, FAM221A, NUB1, EEF2K, TMEM94, NSD2, CRYGN, GALNT9, FZD2, ZNF205, CUL9, FAM3B, NR5A2, FBLN1, MKX, KCNH7, KYNU, SPATS1, ILF3, TMEM151A, GPATCH1, THOP1, SLIT1, CAPN11, CELF1, TMEM147, CAMTA1, DNAH17, CNEP1R1, C1QTNF12, CD4, KMT5B, PRDM15, SESTD1, CLPTM1, FANCL, DCAKD, MSRB3, GRM7, HHLA2, ATG16L1, DESI1, UBTF, WNT6, UNC5A, MAPK15, VGF, RPS6KA2, FHL2, THSD7A, PPP6R1, BLOC1S4, CAPN8, NUPR1, AK6, FAM13C, ADD1, UVRAG, PDX1, UHMK1, ACOT4, PRKACB, RBM17, LSAMP, RANGRF, NLRC5, CALY, SRCIN1, ZFYVE28, CDH4, PELP1, SPACA6, RGCC, WASF3, PRMT1, RAP1GAP2, ARAP2, JMJD1C, PLAAT3, DTX3, PICALM, KIAA0930, PPP6R2, ACTG1, FAM117A, C4orf17, SMARCD3, PBX2, NRG3, ARB2A, TALDO1, RADIL, RCN3, PCDHAC2, NOL10, GNB1, MFSD11, SULT4A1, PLA2G6, RANBP6, MLPH, GOLGA7, TSPEAR, MGRN1, ABCC3, PRRG2, CCDC85A, HPCAL1, GCK, ADCY3, STIM1, TAFA5, FOSL2, LLGL2, SEMA6B, PTPRD, RIMS3, GNG8, CTTNBP2, LYAR, DLG2, UBFD1, SETX, GUCA1B, ANKRD24, SCRT1, JPT1, CNN1, LAPTM4B, HMGXB3, RAX2, ICAM3, MACC1, MAN2B2, SRP9, KIF14, RABEP1, PTK2, SUCNR1, ASRGL1, TP53BP2, TRIM72, FRMD5, SART1, EXOC7, ZBTB46, TCF23, ARMH1, ARMC9, SPON1, EFHD1, DCC, ETV1, PCGF3, COX4I1, KIAA0513, MSI2, KCNIP4, NPHS1, ARHGAP35, TBXA2R, FAM193A, NRXN1, OSBPL5, ZNF783, CUX1, IGSF10, CTBP1, CACNB1, TRIO, ERMARD, AGAP1, SETD1A, FBRSL1, BMP6, SUFU, FHIT, AFDN, ITGA2B, URB1, SLIT2, CNTNAP5, RORB, FMO1, ANK1, CHRNG, PDE9A, ACTB, SLC52A3, CEP43, SOX13, HK3, CTNS, RGS12, HDAC4, CPSF3, NTN1, GHR, BCL11A, OR52E4, GPR162, PHGDH, SLC26A9, SCNN1B, KIF21B, SMAD7, SLC43A2, SSBP3, KIF1A, EIF3B, RAB29, GID8, CHL1, GTPBP8, AHR, PFKFB3, PLBD2, DDX11, ZNF622, GRB10, AXL, ZDHHC7, SLC25A42, WIPF3, PRKAR1B, ST3GAL1, CTBP2, EGFR, UCP2, DNAH11, STK32C, SH2B2, FKBP6, LIG1, LPCAT4, LNX2, ZDHHC20, PPP6R3, ADI1, COG7, SMG6, PHF1, SUGP2, CA11, PARD6B, SYNGR1, FCGRT, SYT9, BMERB1, PGAP1, KCND2, ADARB1, APBB1, CRBN, PLXDC1, SH3GLB2, PHRF1, RASSF5, IL34, AACS, ADGRB3, CYTH3, KCND3, PTPRH, WNT5B, NOSIP, AKAP1, PIK3R5, CCDC85C, DNM3, IGF1, PRR12, SIRAL2, SPMIP1, RNF216, TRUB2, GABRA1, UXS1, EML5, ALDH1A2, DHTKD1, ACOT7, BCL2L12, AGER, ROBO2, KLK14, ATL3, CYB561A3, SGCZ, HCN1, PLD6, KPNA7, CCS, MFAP2, SORCS2, SYNGAP1, PTPRK, SEMA4D, ABHD8, TECPR1, IGFBP4, CARD10, NKAIN2, TAFA1, ORMDL3, FAM227B, TTYH2, CNTN6, EMC2, PHF13, BEGAIN, TUSC3, ATP12A, AKAP10, ASIC4, PRKG1, ZNF250, EBF3, NXN, ARMC7, CHP2, PTPRN, FILIP1L, RNF115, IL12RB1, PARP14, SLC66A3, EPS8L1, GGA2, CEP164, CHRND, PLEKHA1, PARK7, DTHD1, PRKAG2, IFT140, ANKS1B, LDLR, SHOC1, FAM53B, ZNF536, CPNE4, ST8SIA4, BARHL1, CAPN1, PEX11A, AMZ1, RNF144B, CLMN, DCUN1D2, ATP2C2, UBE2V2, TCFL5, CYTH1, RNF180, HECTD4, GPR35, GPR157, CERK, WWC1, CCDC42, TMCC2, GOLGA5, DNAJC11, TENM2, NRG1, C8orf88, ANXA6, SDK1, ERCC2, TTLL11, SNX15, CNTN4, ASNS, MEIS2, SYCE3, PLPPR1, ZFR2, PRDM16, CERS4, VAV1, HBZ, CASZ1, AGBL4, PSTPIP1, KCNC1, WFDC1, KICS2, SLC8A1, MTOR, PRKCG, PBX4, DECR2, MED24, SOCS3, PHC3, BANP, PRRT1B, BCL11B, SEC14L5, SEMA3A, GSG1L, DYNLT2, PIK3C2B, RIN3, WDR5, BPIFB4, CHODL, CDH23, TTLL8, ZDHHC4, DLX2, FANK1, ADGRL2, TNIP1, USP10, IRF8, LHPP, BRI3, SPTBN2, ARFGAP3, MLLT6, MEOX2, AK7, LRP1B, FANCA, RNASEH2A, VPS41, SLC39A11, INAVA, TBL2, KCTD6, RETREG3, RAMP1, FBXO36, CYP2F1, TSPAN11, C16orf89, SHISA5, DLGAP1, REPIN1, PLCG2, CLVS2, ATP6V1C2, NEDD8, FAM234A, SYNE3, SUN1, ABCG2, ETHE1, CELF4, TFAP2A, AGPAT3, RPTOR, TRIM8, GORAB, FGFRL1, TRRAP, SACK1H, ECEL1, NCF2, NUDT16L1, STX8, AFAP1L1, PDE2A, TLR4, SNX8, CNTN2, FARP2, OLFM1, ALDH1A1, KCNK3, PGPEP1, CARS1, LRRC71, BLVRA, KDM6B, PHACTR3, DPYS, ITPA, EBF4, BNIP3, FLT3, ZNF22, SGF29, IQCK, CFAP61, MOB2, ERGIC1, ATP11A, CMIP, IL6R, BRSK2, GBX1, FNBP1, KRT5, EXOSC10, C9orf85, SPATA18, CCDC61, CEP63, DPYD, ENDOU, PLAAT5, RAB7B, AIF1L, PIK3R6, LAMP1, DENND2A, ESR2, MSANTD1, PITPNA, IL2RA, GNAS, EAPP, NEUROD2, SCUBE1, LRRFIP1, RBKS, FBXO46, HBB, FOXK1, SLC44A4, SOX8, GIPC3, SMG1, HLCS, DNAJC22, DIO2, TEKT3, ANKRD2, TRIM3, NUP214, FGF12, STXBP1, TRHR, RRBP1, RUNDC3B, NPC1L1, PCDHGA4, OR2B11, ASIC2, IQCE, SFMBT2, DGKD, HNRNPL, CHRM2, COL5A3, MRPL4, GP1BA, CACNA1S, LY86, UBN1, SETD3, FGF17, PACC1, EIF2AK1, TBX3, RAI1, IRX4, CADM2, CAMK2B, ANGPT1, PLTP, VOPP1, CUL3, IL21R, FOXP2, EBF2, SLC2A9, OR2G2, BABAM2, BCL3, PMEPA1, PRDX5, PRSS27, ZER1, VSTM1, NAALADL2, STARD3, BCAS4, ALX4, ZBTB20, ABL1, TUBG1, ZNF274, NCOR2, BCAT2, HMOX2, ZSCAN25, TEX14, SNX9, CIZ1, TRABD2B, MDGA2, ZNF304, SYNPR, DYSF, HGF, ARHGAP33, ARC, MMP28, ACO2, TEKT1, HUNK, MROH1, MRPS23, CFAP74, LYL1, TUB, PRSS56, SFT2D1, THAP4, RNF220, RPLP2, GUCY1A2, ABCC1, DENND10, CAPN2, WDR62, LGR6, CNTN5, RAB37, GATA3, SMC1B, MAZ, LRRC25, SPAG9, SLC15A1, UNC13C, EIF4A3, PDAP1, GAA, ANO3, LASP1, INPP5A, POU2F2, NXNL1, UPK3A, BRD3, TG, NOL4, FAM135B, GTF3C1, GBE1, FBXL14, TFR2, SLC22A23, PRKCZ, GLP1R, SPOCD1, FMO2, RGMB, CD164L2, KLK7, HOXA11, RNF157, TTLL7, SSTR2, GSE1, EPHX2, KCMF1, NR2F2, ITPRID1, NDEL1, NKD1, SAFB2, GALNT13, MARK4, NT5C, NAV1, ITIH5, NLGN1, UBOX5, WDR93, CDYL, ZNF777, TMEM242, CDIP1, DNASE1, EIF3M, C17orf113, ATXN10, MVB12B, SLC25A11, ZNF800, SAE1, MMP16, DNAJB2, LMOD1, RIPK4, ABHD12, DRC11L, RAD54L, POLR2F, AFMID, SLC22A1, FAM174A, RNLS, EN2, SYVN1, RELB, HOXA5, MRPL49, GPX4, GRIK5, TMC5, C2CD2, RAVER2, CCDC137, TNFRSF19, NXF1, NUP85, NARF, PKN3, ANKRD40, SOX9, PLVAP, PHYHIPL, CAMK2D, PCP2, VSTM2B, NOVA2, ARHGAP15, TMEM138, PSEN2, LUZP2, SLC44A2, FBXL19, SFXN4, SMOC2, MATK, DUSP15, PRPSAP1, SAP18, POLRMT, AGPAT4, KIF26B, GDA, DEDD2, ZMYM2, SPAG1, STX1B, NPRL3, FLOT2, FAM171A2, BAIAP2, NPAS3, PADI2, KCNAB2, TNFSF18, MEIOB, SAP30BP, TAF4, ITPK1, PHF21B, THSD8, ALOX15B, TSPAN9, SRRM3, COMT, DNAJC24, SATB2, MECOM, IFT88, NMRAL1, CHFR, TMEM63B, IL36R, ZEB2, EPHB6, TXNDC5, MYO7A, CDA, ENDOV, THRA, DGKB, NQO2, HBM
